Paper: PMC3484181
Gene lists read by software from the paper's tables and supplementary files (Rummagene). Names were converted to human gene symbols, whatever the organism studied; row order is not kept.

Column: v1.xml-Table_1-Gene
Genes (6): TUBB, TUBB1, TUBB2B, TUBB3, TUBB4B, TUBB6
